Source: Rummagene, which extracts columns of genes from supplementary tables. Genes are given as human symbols even where the study used another organism, and not in the table's order.

Genes (14): GP5, GREM1, NRGN, P2RX1, GATA1, ITGA2B, TUBB1, UBTD1, ADCY1, TREML1, GP9, PPBP, MT-ND4L, CAMP
Column: JCMM-24-8248-s005.docx-1-Gene_Symbol
Caption: .05 and no significantly enriched pathway was found between KOAS and KOB group (Table **S1**)  Table S1‐S3  Click here for additional data file

Paper: PMC7348182
